Paper: PMC6683025
Gene lists read by software from the paper's tables and supplementary files (Rummagene). Names were converted to human gene symbols, whatever the organism studied; row order is not kept.

Column: nutrients-11-01651-s001.xlsx-S_Table_3-Unnamed_4
Caption: Click here for additional data file
Genes (9): ALG14, ELOVL2, FADS1, GCKR, HIF1AN, JMJD1C, LPGAT1, NTAN1, TMEM258
